Paper: PMC12300425
Source: Rummagene, which extracts columns of genes from supplementary tables. Genes are given as human symbols even where the study used another organism, and not in the table's order.

Column: life-15-00992.nxml-Table_1-Gene
Genes (10): ANO3, EIF2AK2, GNAL, HPCA, KMT2B, THAP1, TOR1A, TUBB4A, VPS16, VPS41

Column: life-15-00992.nxml-Table_2-Gene
Genes (18): ADCY5, AR, ATP1A3, DDC, GCH1, GNAO1, GRIN2A, KCNN2, KCTD17, NKX2-1, PRKRA, SGCE, SLC6A3, SPR, TH, VAC14, WARS2, YY1

Column: life-15-00992.nxml-Table_4-Gene
Genes (6): ATM, DNM1L, FUCA1, GLB1, PLA2G6, SQSTM1

Column: life-15-00992.nxml-Table_5-Gene
Genes (6): ATP13A2, ATP7B, COASY, HTT, SLC30A10, SLC39A14

Column: life-15-00992.nxml-Table_7-Gene
Genes (8): DNM1, FOXG1, GABRA1, GRIN1, SCN1A, SPTAN1, UBA5, WWOX

Column: life-15-00992.nxml-Table_10-Gene
Genes (9): ECHS1, KCNMA1, PNKD, PRRT2, RHOBTB2, SCN8A, SLC2A1, TBC1D24, TMEM151A
